Paper: PMC12340946
Source: Rummagene, which extracts columns of genes from supplementary tables. Genes are given as human symbols even where the study used another organism, and not in the table's order.

Column: jo5c00727_si_001.pdf-231-O1
Genes (6): C2, C3, C4A, C5, C6, C7

Column: jo5c00727_si_001.pdf-233-O1
Genes (5): C2, C4A, C5, C6, H1-0
